Paper: PMC4396603
Gene lists read by software from the paper's tables and supplementary files (Rummagene). Names were converted to human gene symbols, whatever the organism studied; row order is not kept.

Column: fasebj259119.nxml--Integrin_adhesome_component
Caption: these 102 knockdowns, 54 also display disrupted integrin-adhesome and/or sarcomere structure (Fig. 3A and **Table 1**)  Individual adhesome components comprising Fig. 3A, BNo phenotypeCBLCIN85FAKNCK2PKCPYK2SHP1SHP2TESTIAM1
Genes (27): ADAM12, ARHGAP26, ARHGAP32, BCAR3, CRK, DOCK1, FHL1, INPPL1, INSR, LIMK1, MAPK8, P4HB, PAK1, PDK1, PKD1, PLD1, PPFIA1, PTPA, RAC1, RACK1, SHC1, SIRPA, SLC9A1, SORBS2, STAT3, TESK1, TSPAN18

Column: fasebj259119.nxml--Unnamed_2
Genes (9): CBL, NCK2, PRRT2, PTK2, PTK2B, PTPN11, SH3KBP1, TES, TIAM1
